Paper: PMC3790762
Gene lists read by software from the paper's tables and supplementary files (Rummagene). Names were converted to human gene symbols, whatever the organism studied; row order is not kept.

Column: pone.0077281.s006.xlsx-Gene_List-Gene_symbol
Caption: were found differentially expressed between the 3 groups with a p value <0.001 (see **File S2**)  Gene list of the differentially expressed transcripts between LTSF, STSF and NSF cell lines. (XLSX)  Click here for additional data file
Genes (43): ADRA2C ALCAM CACNA1H CBFA2T3 CP DLL1 DTNA EDN2 EGR1 FEZ1 FOSB FOXD4L3 GCNT2 GIN1 GLRB GNG4 GREB1 HAAO IKZF1 ITGB2 LONRF2 MAF MAPT MDFI MEF2D METTL25 NDRG2 NRP2 NUTM2F OLFM1 PAGE2 PPP2R2C PTGIS RTP4 SIRPG SPARC TF UGT2B11 VSTM2L WFDC2 ZMAT1 ZNF662 ZNF786
